Paper: PMC4935639
Gene lists read by software from the paper's tables and supplementary files (Rummagene). Names were converted to human gene symbols, whatever the organism studied; row order is not kept.

Column: v1.xml-Table_1-CMT_type
Genes (7): MTMR2, SH3TC2, FGD4, SBF1, FIG4, NDRG1, SBF2

Column: v1.xml-Table_1-Mutant_protein
Genes (5): LITAF, SBF1, SH3TC2, SBF2, MTMR2

Column: v1.xml-Table_2-CMT_type
Genes (8): MTMR2, FGD4, FIG4, NDRG1, SBF1, SBF2, PMP22, SH3TC2

Column: v1.xml-Table_2-Mutant_protein
Genes (6): MTMR2, SBF2, SH3TC2, LITAF, SBF1, PMP22
